Source: Rummagene, which extracts columns of genes from supplementary tables. Genes are given as human symbols even where the study used another organism, and not in the table's order.

Genes (9): ADCYAP1R1, CALCR, GCGR, GHRHR, GIPR, GLP1R, PTH1R, PTH2R, SCTR
Column: 41586_2023_Article_6169.pdf-4-Unnamed_1

Paper: PMC10307627
